Paper: PMC5677322
Gene lists read by software from the paper's tables and supplementary files (Rummagene). Names were converted to human gene symbols, whatever the organism studied; row order is not kept.

Column: ARYA-13-184.nxml--Gene
Caption: Probe Library from Roche. The primer sets used to generate amplicons are presented in (**Table 1**)  Oligonucleotide primers used for quantitative real-time polymerase chain reactionCYP7A1FGFR4FXRHMG-CoArLDL-RLRP1NTCPSHPSREBP2ActBCyclophilin B
Genes (7): CYP7A1, FGFR4, LRP1, NR0B2, NR1H4, SLC10A1, SREBF2
